Paper: PMC2246156
Source: Rummagene, which extracts columns of genes from supplementary tables. Genes are given as human symbols even where the study used another organism, and not in the table's order.

Column: 1471-2105-9-65.nxml--Unnamed_1
Caption: the mean codon usage of all genes from human mitochondrial genome (GenBank accession number AF3470**1**)  Analysis of human mitochondrial genes that encode a subunit of complexes I-V of the mitochondrial respiratory chain encoded in the nuclear (a) or mitochondrial (b) genomeGene nameNDUFS1NDUFS2NDUFS3NDUFS7NDUFS8NDUFV1NDUFV2SDHCSDHDSDHASDHBUQCRFS1CYC1COX10COX11COX15ATP5BATP5A1ATP5C1ATP5OATP5DATP5G1ATP5G2ATP5G3ATP6V1AATP6V1B1ATP6V1DATP6V1E1ATP6V1E2TCIRG1ATP6V0D2ATP6V0CATP6FATP6V0D1ATP6V0A1ATP6V0A4ATP6V0A2Gene NameND1ND2ND3ND4LND4ND5ND6CYTBCOX1COX2COX3ATP8ATP6
Genes (50): MT-ATP6, NDUFS8, ATP6V0D2, MT-ND4, ATP5F1C, NDUFS7, UQCRFS1, ATP5PO, COX10, NDUFS3, ATP6V1B1, NDUFV2, MT-CO1, ATP5MC3, MT-ND3, ATP6V1D, MT-ND4L, COX11, MT-ND6, NDUFV1, ATP5MC1, SDHC, ATP6V0A4, SDHB, SDHA, MT-CO3, ATP5MC2, ATP5F1B, CYC1, ATP6V1A, ATP6V0D1, MT-ND1, MT-ND2, MT-CO2, NDUFS2, MT-ATP8, ATP6V1E1, ATP6V0A2, ATP6V0A1, ATP6V0B, NDUFS1, TCIRG1, ATP5F1A, SDHD, ATP5F1D, ATP6V1E2, MT-ND5, MT-CYB, ATP6V0C, COX15
